Source: Rummagene, which extracts columns of genes from supplementary tables. Genes are given as human symbols even where the study used another organism, and not in the table's order.

Genes (25): ARPC5L, ATXN7L1, B2M, CYBC1, DDX60, DHX35, GABBR1, GPR132, HPCAL1, KAZN, MELK, MEX3D, NKTR, NLRC5, NTN1, PARP12, PARP14, PSMB8, RAD51B, RASSF1, RRM2, STAT1, SYTL1, TYMP, WDR75
Column: 41698_2025_1035_MOESM10_ESM.xlsx-Sheet1-Unnamed_5

Genes (29): ALG1L2, BCKDHB, CAPN13, CAPN9, CCDC170, CEACAM6, FAM177B, ISG20, ITGB4, LFNG, LIMCH1, LSM12, MYO16, NANS, OGDH, ORC6, PFKP, PPP1R12B, SLC37A1, SPOCD1, ST6GALNAC2, TFF3, TMEM63A, TPCN1, TRNP1, WASF2, WWC1, ZBTB7C, ZNF710
Column: 41698_2025_1035_MOESM13_ESM.xlsx-Sheet1-Unnamed_5

Paper: PMC12287262
